Paper: PMC2831206
Source: Rummagene, which extracts columns of genes from supplementary tables. Genes are given as human symbols even where the study used another organism, and not in the table's order.

Column: v1.xml-Table_2-Unnamed_0
Genes (11): PDE10A PDE11A PDE1B PDE2A PDE3B PDE4D PDE5A PDE6A PDE7A PDE8A PDE9A
